Paper: PMC5536978
Source: Rummagene, which extracts columns of genes from supplementary tables. Genes are given as human symbols even where the study used another organism, and not in the table's order.

Column: v1.xml-TABLE_I-Marker_combinations_mAb_source_clone
Genes (5): B3GAT1, CD38, FCGR3B, FUT4, ITGA2B

Column: v1.xml-TABLE_I-Unnamed_3
Genes (6): ANPEP, APC, CD14, MME, NCAM1, TFRC
